Paper: PMC5945509
Source: Rummagene, which extracts columns of genes from supplementary tables. Genes are given as human symbols even where the study used another organism, and not in the table's order.

Column: oncotarget-09-20908.nxml--Unnamed_0
Caption: of work on macrophage epigenetic processes, most of this work has been performed using M**1**  Effects of epigenetic enzymes on macrophage polarization to M1 or M2DNMTDNMT3BTETHMTEZH1EZH2G9A (EHMT2)MLL1MLL4 (WBP7)PRMT1SET7SETDB1SETDB2SMYD2SMYD5SUV39H2SUV40H1SUV40H2HDMJMJD2DJMJD3LSD1UTX (KDM6A)HDACHDAC2HDAC3HDAC4HDAC5HDAC6HDAC7HDAC11SIRT1SIRT2SIRT6BET
Genes (27): DNMT1, DNMT3B, EZH1, EZH2, HDAC11, HDAC2, HDAC3, HDAC4, HDAC5, HDAC6, HDAC7, HDAC9, HNMT, KDM1A, KDM4D, KDM6B, KMT2A, PRMT1, SETD7, SETDB1, SETDB2, SIRT1, SIRT2, SIRT6, SMYD2, SMYD5, SUV39H2
